Paper: PMC10580347
Source: Rummagene, which extracts columns of genes from supplementary tables. Genes are given as human symbols even where the study used another organism, and not in the table's order.

Column: CNS-29-3307.nxml--Genes
Caption: could directly or indirectly regulate the expression of 11 genes (GSTA1, GSTP1, ABCB1, NFE2L2, CYP**3**)  Hypericin–gene interactionGSTA1GSTP1ABCB1NFE2L2ALOX15BRECQLCYP3A4APEX1MAPTEHMT2THRBCYP1A1CYP2D6TOP2APOLKBLMKAT2AABCC1ALBHPGD
Genes (20): ABCB1, ABCC1, ALB, ALOX15B, APEX1, BLM, CYP1A1, CYP2D6, CYP3A4, EHMT2, GSTA1, GSTP1, HPGD, KAT2A, MAPT, NFE2L2, POLK, RECQL, THRB, TOP2A

Column: CNS-29-3307-s001.xlsx-Table_S1-Unnamed_1
Caption: We first compiled a list of 734 unique T2D‐associated genes from multiple resources (Table **S1**)  Table S1–S2  Click here for additional data file
Genes (682): ABCA1, ABCB10, ABCC8, ABCG1, ABCG5, ABCG8, ACACB, ACADS, ACE, ACE2, ACHE, ACP1, ACSL1, ADAMTS9, ADCY5, ADIPOQ, ADIPOR1, ADIPOR2, ADM, ADRA2A, ADRB1, ADRB2, ADRB3, AGER, AGPAT2, AGT, AGTR1, AHSG, AKR1B1, AKR1E2, AKT1, AKT2, ALB, ALDH2, ALMS1, ALOX5, AMBP, ANGPT2, ANGPTL3, ANGPTL4, ANGPTL6, ANGPTL8, ANK1, ANKFY1, ANKH, ANKRD55, ANO4, ANXA5, AOC3, APIP, APLN, APOA1, APOA2, APOA4, APOA5, APOB, APOC2, APOC3, APOE, APOM, APPL1, AR, ARAP1, ARG1, ARL15, ASCC2, ASIC2, ATP2A2, ATP5MC1, AVP, AZGP1, B2M, B4GALT6, BAIAP2L1, BCHE, BCL11A, BCL2, BCL2L11, BDNF, BGLAP, BMAL2, BRAF, BSCL2, C1QTNF1, C1QTNF3, C1QTNF9, C2CD4A, C2CD4B, C3, CACNA1C, CAMK1D, CAMK2G, CAMKK2, CAPN10, CARD9, CARTPT, CASP9, CASR, CAT, CAV1, CBS, CBX1, CCBE1, CCK, CCL2, CCL5, CCN2, CCND2, CCR5, CD101, CD163, CD34, CD36, CD40LG, CD63, CDC123, CDH2, CDK4, CDKAL1, CDKN2A, CDKN2B, CDKN3, CEL, CENPW, CEP68, CEP85L, CETP, CFTR, CHI3L1, CHST8, CHUK, CISD2, CLCA4, CLU, CNR1, COG2, CP, CPNE8, CPT1A, CPT2, CREB1, CRP, CS, CST3, CTLA4, CTNNB1, CTRB1, CTTNBP2, CUTA, CWF19L1, CXCL10, CXCL12, CXCL8, CYBA, CYP17A1, CYP19A1, CYP1A1, CYP1A2, CYP21A2, CYP27B1, CYP2C19, CYP2C9, CYP2D6, CYP2E1, CYP3A4, DDAH2, DDIT3, DGAT1, DGKB, DIO2, DLK1, DLL4, DNAJC3, DNLZ, DPP4, DRD2, DTWD2, DUSP16, DUSP2, DUSP3, DUSP9, EDN1, EHHADH, EIF2AK3, EIF2S2, ELANE, ELAVL2, ELOVL5, ELOVL6, ENHO, ENPP1, ENTR1, EP300, EPHA4, EPO, ERAP1, ESR1, ETS1, EYA2, F2, F3, F8, FABP1, FABP2, FABP3, FABP4, FABP5, FADS1, FADS2, FADS3, FAF1, FAM13A, FAM185A, FAM241B, FASN, FBN1, FGF19, FGF2, FGF21, FGF23, FLT1, FNDC5, FOXA2, FOXC2, FOXO1, FOXO3, FOXP3, FTO, G6PC1, G6PC2, GAD1, GAD2, GAL, GAST, GATA6, GC, GCG, GCGR, GCK, GCKR, GDAP1L1, GDF15, GFPT1, GGT1, GH1, GHR, GHRL, GIP, GIPR, GLI2, GLIS3, GLP1R, GNB3, GNPDA2, GOT2, GPBAR1, GPD2, GPR119, GPT, GPX1, GPX3, GRB14, GRIN2A, GRIN2C, GSDMB, GSK3B, GSR, GSTM1, GSTP1, GYS1, GYS2, H6PD, HAMP, HBA1, HEMK1, HFE, HGF, HHEX, HIF1A, HK2, HLA-DQA1, HLA-DQB1, HLA-DRB1, HMG20A, HMGA1, HMGA2, HMGB1, HMGCR, HMOX1, HNF1A, HNF1B, HNF4A, HORMAD2, HP, HSD11B1, IAPP, ICAM1, ICOSLG, IDE, IFNG, IGF1, IGF1R, IGF2, IGF2BP2, IGF2R, IGFBP1, IGFBP3, IKBKB, IL10, IL17A, IL18, IL1B, IL1R1, IL1RN, IL4, IL6, IL6R, IL7, INHBB, INPPL1, INS, INSIG2, INSR, IP6K1, IRAK1, IRS1, IRS2, IRS4, IRX3, IRX6, ITLN1, ITPR2, JADE2, JAZF1, KCNJ11, KCNJ5, KCNQ1, KCTD15, KDR, KIAA1217, KL, KLF11, KLF14, KLHL21, KLHL42, KNG1, KRT18, L3MBTL3, LBP, LCAT, LCN2, LEP, LEPR, LGALS3, LGR5, LIPC, LIPE, LIPG, LMNA, LMNB2, LNPEP, LPA, LPIN1, LPL, LPP, LPXN, LRP1, LRP5, LRP6, LRRC52, LTA, LYPLAL1, MACF1, MADD, MAP3K1, MAP3K11, MAPK10, MAPK8, MAPK8IP1, MBNL1, MC3R, MC4R, MCC, MECOM, MED23, METRNL, METTL22, MGAM, MICB, MIF, MLST8, MMP1, MMP2, MMP3, MMP8, MMP9, MOB2, MPHOSPH9, MPO, MSBP1, MSTN, MT-CO1, MT-ND1, MTCH2, MTHFR, MTNR1B, MTOR, MTTP, MTUS2, MYC, MYD88, MYH9, MYLIP, NAGLU, NAMPT, NDST3, NEUROD1, NEUROG3, NFAT5, NFE2L2, NFKB1, NLRP3, NOD2, NOS1, NOS2, NOS3, NOTCH2, NOX1, NPC1L1, NPPB, NPSR1, NPY, NQO1, NR1D1, NR1H2, NR1H3, NR1H4, NR3C1, NRF1, NRG4, NTS, NUDT5, OGA, OGDH, OGG1, OLFM4, OLR1, ONECUT1, OPRM1, OR5B12, OR5B2, OSBPL7, OXT, P2RX4, P2RY12, PABPC4, PAPPA, PARD3B, PARP1, PAX4, PBX1, PCBD1, PCK1, PCK2, PCSK9, PDE3B, PDE4D, PDE5A, PDGFC, PDK4, PDP1, PDX1, PEA15, PECAM1, PER3, PHACTR1, PIK3C2A, PIK3R1, PINX1, PKN2, PLA2G2A, PLA2G6, PLA2G7, PLAGL1, PLAT, PLEKHA1, PLIN1, PLIN2, PLIN3, PLIN5, PLTP, PNLIP, PNPLA2, PNPLA3, POC5, POMC, PON1, PON2, POU5F1, POU6F2, PPARA, PPARD, PPARG, PPARGC1A, PPARGC1B, PPIA, PPIP5K2, PPP1R3A, PPY, PRAG1, PRC1, PRKAA1, PRKAA2, PRKAB1, PRKAB2, PRKCB, PRKCD, PRL, PRMT7, PROCR, PROX1, PRPF31, PTEN, PTF1A, PTGFRN, PTGS2, PTH1R, PTPDC1, PTPN1, PTPN2, PTPRN, PTS, PTX3, PURG, PYY, R3HDML, RAI1, RARRES2, RBMS1, RBP4, RBPJ, RBPJL, RCCD1, RELN, REN, RETN, RETNLB, RIOX1, RIOX2, RNF6, RPL13, RPL8, RPS24, RPS27A, RPS6KB1, RRAD, RREB1, RUNX2, SAA1, SAMM50, SBNO1, SCARB1, SCD, SCD5, SCT, SDHB, SELE, SELENOP, SELENOS, SELL, SELP, SEMA4B, SERPINA12, SERPINC1, SERPINE1, SFRP5, SHBG, SHC1, SIRT1, SIRT2, SIRT6, SLC17A5, SLC22A1, SLC27A1, SLC2A1, SLC2A2, SLC2A3, SLC2A4, SLC2A9, SLC30A8, SLC38A11, SLC38A4, SLC47A1, SLC5A2, SLC9B2, SLCO3A1, SLPI, SMIM43, SNX13, SOCS1, SOCS2, SOCS3, SOD1, SOD2, SOD3, SOST, SPINK1, SPP1, SPRY2, SREBF1, SREBF2, SSR1, SST, ST3GAL1, STAT3, STX4, SUGP1, TACO1, TANC1, TBC1D4, TCF7L2, TEX14, TFAP2B, TFRC, TGFB1, TGFBI, TGFBR1, THADA, THBD, THBS1, TIMP1, TLE1, TLE4, TLR3, TLR4, TLR9, TMEM14A, TMEM154, TMEM69, TNF, TNFRSF11B, TNFRSF1A, TNFRSF1B, TNFSF11, TNKS, TNNI3, TP53, TP53INP1, TRAF6, TRIB3, TSPAN8, TTR, TXNIP, UBAP2, UBE2E2, UBE2Z, UCP1, UCP2, UCP3, UNC5C, URB1, USF1, USP3, UTS2, VCAM1, VDR, VEGFA, VPS13C, VPS33B, VWF, WFS1, WRN, YTHDC2, ZBED3, ZFAND6, ZHX3, ZMIZ1, ZNF34, ZNF536, ZNF664, ZNRD2, ZZEF1
